Source: Rummagene, which extracts columns of genes from supplementary tables. Genes are given as human symbols even where the study used another organism, and not in the table's order.

Genes (555): IL12RB2 KLRC4 SMOC1 ACOXL UBASH3A LY86 BAK1 RTKN2 JMJD1C KIF5A RERE KIF11 MMEL1 DYNC2H1 BANK1 RFPL4A ZNF385D SH2B3 ITGA8 PCDH15 NFKBIZ BARX1 BCKDHB KCNMA1 CREB5 PRPF18 IL12A RASGRP1 TCF21 PRF1 MMP17 TP63 KCNK13 FBN2 ATCAY TNFRSF9 NKX2-3 BMP2 RFT1 SAE1 KCNE4 CD5 KCTD15 SCARB2 CDH13 EGFR TYK2 ARID5B ADAM29 MYO10 LSP1 SLC22A5 PTPRD PTHLH CXCL12 ROBO2 SCN10A CXCR5 ERBB3 SEMA5B NRGN BTNL2 TNFSF13 PTPRJ PXMP4 COL6A3 ZC3HC1 RIPK2 HSPA12A HAP1 HLA-A PITX1 CCR6 CASP8 HHAT ADAMTS9 RBBP8 ATP2B1 DLD SOD3 MRPS30 ERBB4 FSHR MUC2 HLA-DOA ZBTB10 HNF1A DNAH5 PRLHR TMEM217 E2F7 HNF4G IL2 TARDBP IFIH1 TLR1 LCORL TFF1 SPRY2 ADGRL4 HUNK EFEMP1 MPHOSPH9 SPRED1 HLA-DQA1 IGH MECOM DUSP9 TBX3 ABCA7 BARD1 INAVA XBP1 CFB TNFSF11 DLGAP1 IL27 YIPF1 OCA2 SYNE2 PRNP IL12B TSNARE1 ZNF365 PPP2R2A ADCY5 DAZL UBE2L3 PPP2R2B UMOD KIF3A IL6R PSCA CD58 PRKCB HLA-DRA SETBP1 TNFRSF11A NFKB1 CCDC91 LAMB1 BICD1 SMAD3 SLC22A11 MYC IGSF5 DGKB TAB1 PRKCH RELN PARVA FANCL CD80 LYPLAL1 CCDC68 TBL1XR1 TMEM108 GSDMA GSDMB DCLK1 PEPD JAK2 PLPP3 CCL21 LHCGR HMGA1 C2CD2 LOXL1 UBAC2 POMC KCNQ1 LILRA3 TICAM1 NFATC4 MTMR3 POM121L2 IRS1 GTF2H1 ZFP36L1 CDH1 NDFIP2 JAZF1 DMRTA1 MAP3K1 C2CD4B BTBD9 SNCA MS4A6A ZNF230 FAM50B STAT4 CFH CROCC CENPE MCF2L EIF3H SDR16C5 HLA-C SPON1 LMTK2 SOCS5 CLEC16A SIT1 ETS1 HHEX SPAG17 WSCD1 THSD4 OR2C3 CBLB CD40 FMN1 CAV1 CABLES1 ALDH2 IL33 EPHA1 F5 COX11 SYK DBH AR MFAP2 GRHL2 FOXI1 PRKCE UBL3 THADA IL23A SUCLG2 GLIS3 MDM4 ADGRG6 CHMP1B SORT1 ACTN2 GRK5 SATB2 CD28 EMP2 MC1R SLC26A9 GRIN2A FUBP3 C14orf39 NRIP1 KITLG CIITA TSPAN32 IL2RA SLC13A1 CTH FAM91A1 PPIL4 GALNT17 TMEM132C BAZ2B BASP1 CCND2 AFF3 DOCK10 DMRT1 AOPEP TSBP1 TMEM245 ISM1 NAA60 ABO APOE SLC39A11 ZNF804A IKZF1 DAB1 PACS1 NLRC5 BBS9 GPRC5B NTN4 BCL11A LPIN2 GRB14 TMEM18 HLA-DRB1 MLANA IL23R FLT1 IRAK1 CBLN2 CD86 CXCL13 CDC42EP3 MPV17L2 HLA-DQA2 CMIP NECTIN2 NMUR2 SNX19 TGFBR1 SLC12A9 ITGAL CETP L3MBTL3 MLLT10 POU3F1 WDR36 ZMIZ1 RNF213 CHST9 LDLR NT5C1A KDM4B SPRED2 OTUD3 XXYLT1 CR1 PLCE1 PDE4D ESRRG SLAMF6 TP53INP1 ADAMTS7 DENND1C CDKAL1 MAP2K5 ESR1 SPIB PRMT6 ADH1C TIGAR MPDU1 IFNL3 ANXA5 SLC45A2 RGS1 ZFPM2 TRPS1 BACH1 SMARCA2 WDFY4 PROX1 ZDHHC23 MACIR PDGFD SCN1A PADI4 TAB2 DCBLD1 TNPO3 GLT6D1 CFI NTRK3 AP3S2 UCN TRIM26 OTUD7A IGF2R CLDN14 PTPN22 GREB1 BACH2 CSMD1 IRF4 CYP2C8 PBX2 SOCS1 BMP4 PCNX2 PTPN2 PECR TRAM1L1 RYBP HS3ST1 CUX1 SERPINE2 TYR CREBL2 ARL4C GDNF PLPPR4 SNTB1 ZEB2 VWA8 ANXA3 CYTH1 ST6GALNAC3 TNNI3K IRF8 CPEB4 DENND1A ZBTB9 DLEU7 TREML2 CLNK HACE1 NKAIN3 LPA RHPN2 RREB1 IGFBP4 ERAP1 C8orf34 NPR3 RORA CD33 NEDD1 BDNF RASGEF1B DTNB GIPR FOXA1 IL2RB SOX17 GRIN2B EBF1 ALPK1 TERT RIN3 SLC16A13 ARHGAP18 HBB IL33R NRG1 SLC24A4 MTNR1B GATA3 LMBRD2 MDGA2 ZFHX3 IL18R1 CD247 IGF2BP3 MAPT ORMDL3 RPLP1 MTF1 IFNGR2 COG6 SLC4A7 ASTN2 IL7R CCN4 DEFA1 PIEZO2 SIAH2 ADAM30 TET2 RPS26 ACAN PLCL1 ZBED3 AUH CCDC77 RANBP9 MEF2D PAPSS2 CASS4 FOXE1 CD2 PPARG TAGAP GRIK5 PROCR SLCO6A1 ATP6V1H LIPC PSMC3 EPS15L1 KCNJ2 HMGA2 UBE2D1 FAM13A ICOSLG CLPTM1L LMO1 DDAH1 DCUN1D5 CNNM2 SPPL2A RUNX3 COL10A1 CTNNA3 TCF4 UCK2 FNDC3B GPR19 TOB2 THSD7B NXN PEX14 BMAL1 AMZ1 PARD6B NME8 MMP16 PITX2 IPCEF1 CDKN2A DPY19L3 SEC16B TNFAIP3 PTPN11 CASR PHACTR1 SLC30A8 PPM1B POT1 UBE2E2 CDKN2B ATF7IP IRF6 LIN28B BCL9 FGFR2 SRBD1 PAX1 VSTM2B COBLL1 TIMP2 PCDH1 NALF1 SLC9A3 GPR65 RAD51B DDRGK1 ENTPD6 EDNRA VPREB1 LAMA3 STAT3 CTNNA2 PLD5 TBX5 IRF5 SBF2 MAEA CEBPE RYR2 VEGFA COMMD10 ANKS1A COL11A1 ADAMTS17 AUTS2 CAPZB IL1A RPTOR TMCO1 FCGR2A GC JCAD DAP OPRK1 KCNJ11 POC5 CTNND2
Column: pone.0132180.s008.xlsx-additional_file_6_gwas_risk_on-Gene
Caption: the risk allele (median OR = 1.86), 1125 were genotyped in the gVCF file (**S3 Table**)  Genotypes of 1025 sites carrying a risk allele on the hg19 reference genome genotyped by WGS.(XLSX)  Click here for additional data file

Genes (919): SLC29A3 ANAPC1 ZNF536 DSP TSLP ADAMTS2 CADM2 STT3A SYT11 CDH7 SLC30A8 PRDM14 CALM3 PARD3 RAB3C CRTC1 YDJC TSPAN2 ADCY9 MECOM IL12A DSEL CNTNAP2 MAPK1 AGR2 ZNF577 BMP6 CD44 TAFA5 ARL14 EGFR WT1 TAGAP TGFBRAP1 CD83 CAMK2B GFRA2 CENPF SUCLA2 C1orf94 EOMES ATP2B4 ADAMTS12 KCNMB2 IFT43 NINJ1 NFKB1 NRXN3 MEIS1 C10orf67 GRIA1 DPP9 KIF1B MDM4 NCOR2 ACTL7B SLC41A1 DNMT3A ITLN1 PDE4B NFKBIA REEP3 SUSD1 INSR STK39 ESRRG DPH6 UMOD NSG2 SEMA6D OVOL1 F11 LSP1 PDE1C ZNF236 FGFR2 FBLIM1 VAV2 ORMDL3 MED30 PDE8B LRRK2 POU5F1 LPA TRAF3IP2 CAPSL IL13 ZFP90 CSMD1 EVI5 SGCG EPS15 SCARA5 VAV3 TMEM18 STAT3 TYRP1 DCTD KIT EDIL3 CTLA4 TCF7L2 TMEM176A ZNF438 HLA-DPB1 BMP2 NRP1 FAM180A GPR35 SLC22A3 ALPL POU2AF1 CENPU MAGI2 CHODL TAS2R1 WFS1 CUX2 PTBP2 SORT1 CLPTM1L SOX11 AP2A2 DPP6 SYNE1 CASP7 CNOT6L C1QTNF7 RSPO3 NACA2 IL2RA ATG16L1 CSNK1A1 ME3 MLXIP EHBP1 MINPP1 MAP3K13 ETS2 ACHE BMP4 NCAN SCN5A LDAH HS3ST2 TNFRSF1A PRKG2 GPR26 HLA-DQA1 VAMP3 TSHR SPRY4 IL15 HOMER1 DLG2 BIK ILRUN ACSM1 NAT2 WDR12 MTMR3 TNFSF15 TSC1 PML NEGR1 STAT6 SCNN1A DNAJC1 CYP24A1 RGS14 IGLL1 LRP1 STN1 FEZ1 FOXQ1 TENT4A CELF1 PEX5L LIPA SLC9A9 BST1 TBC1D1 TCF4 BICD1 ETS1 ACKR3 COBL NGF RPS12 SLC1A1 SLC16A8 DKKL1 SLA TYR LCORL KIF5B SEMA6A GAB1 PPP1R12B ANKRD55 PELI1 SIM2 FERMT2 SLC6A15 C1QTNF6 PVR CDKAL1 PHEX MRPL14 BPTF RNF43 CSGALNACT1 ATP6V1C2 PLCB1 TNFRSF10A HOXC13 DENND1B NOS2 CEP57 HLA-B HLA-DQA2 CAMK2D HLA-DRB5 BTBD1 IFRD1 ELMO1 MALT1 ALDH7A1 SPSB4 GDA SMG6 TENM4 GRIN2B TPM1 CMKLR1 PRKCQ PSORS1C1 ZNF365 FCRL3 IL10 ADAMTS20 FARS2 CCND1 ULK3 PAMR1 TRA ACTL9 DISC1 MICA ST6GAL1 ADTRP TREM2 CDKN1B GSDMA DOT1L PLA2G4A ADAMTS17 INPP4A SQSTM1 PTPRD CDH9 KITLG SOD1 MIPEP CACNB4 AOPEP ULK4 RXRG MYNN ZMIZ1 OSBPL10 CCNQ HDAC9 IKZF1 SP4 AKNAD1 SLC25A44 NCKAP5 PDGFRA DUS4L KCNK16 SRR B4GALT6 KRT85 CMTM7 PTK2B TBXAS1 LCP1 TNNT2 RASGRP1 NDFIP1 GNAT2 GCH1 AR LY86 UNC5CL FTO MMRN1 TXNDC11 H6PD CDYL PRKN GDF5 OR2M7 MLPH SALL3 RPL27A CD69 ZFPM2 LRP1B ERBB4 ICE1 NDST3 GRID1 CEP170 GRM4 MYO1D WNT8A YAP1 LAMA5 ABL2 LPP DUSP10 CRP SPATA13 STAT4 EMSY RASGRP3 PCDH1 CCND2 IL2RB CDH13 MCPH1 FARP2 NOTCH4 CAMKMT NR5A2 STAM2 MDGA2 SYNGR1 KCNE3 GPN1 ATP11A ZPLD1 FIGN GLI3 OLFM4 HNF4G DLGAP1 CBX7 RHOU TMEM163 FGF10 TMEM132C CDYL2 ADH1B SLC24A5 APOA1 CHRNA3 ZFAND3 CACNA1I ABCC4 SLC2A9 ITGA9 CREM ESR1 MUC15 TNS1 SUPT3H MUC21 ADAMTSL3 PLPP3 ADAMTS9 JRKL DSG1 SLC15A4 FGG SLC39A6 MST1 BTNL2 DGKK LRRC8B SAMM50 FHL5 LHPP TERT ERGIC1 MTMR11 ERBB3 CD96 PARP1 SSBP2 CCHCR1 PRKG1 TAB1 RPS6KA4 TEC BCL11A KLK3 PICALM GSTA4 USP25 LDB2 MAPT GZMB HLA-F ADGRB3 CXCL12 HECTD4 FRMD4B ERAP1 TPD52 CHST12 PTPRG FNDC1 MYRIP MC4R ST8SIA6 CLNK ITPR3 LRFN2 TOX3 JAZF1 NOD2 CHST9 HNF4A SPRY2 THSD4 AIF1 IRGM HDAC4 MERTK SASH1 DNAH10 KLHL25 CPM DNM3 DAB2IP SIPA1L2 HEATR3 PLS1 ADAMTS19 POU5F1B SNX29 VEGFA GABBR1 TNIP1 MEF2C INSIG1 BLK MAD1L1 IKZF4 HIVEP3 RARB HNRNPC GUCY1A1 RHOB CD2AP MAML2 TP63 SNCA GNPDA2 ZCWPW1 AK8 TMEM131L SEC16B PLCL1 PHACTR1 MED1 TENT5A ITGA8 CD9 PTPN2 LHFPL3 CSH1 XKR6 THSD7B DCC TMC2 FCGR2A MBIP LEPR CNTN6 CDK4 NCF4 ACOXL HLA-C CXCR5 PRTG HS6ST3 PLCL2 PLCE1 LURAP1L KCNN2 PMAIP1 MGAT4A NME7 CD6 PRDM1 PRR23E ZNF462 SFTPD RNF187 PTPN5 ATAD5 GAB2 LPL GAK ALPK3 PLEK LACC1 COPB2 CCR4 ZNF248 TRIO INPP5D IRF5 TECRL ADAMTS18 SERPINB5 POLN IFNL3 FLG PCSK9 SHC4 SCO1 PRL CCDC88C MARVELD3 ADH7 PKNOX2 BLTP3A SYNPO2L ARHGAP22 ETV5 ANKS1B CENPW DSCAM RNF149 SLC26A3 DGKH CFH ITGA11 BRIP1 HBB CDCA7 MAP3K14 TCERG1L CYP2C8 MSRA SLC22A1 ZBTB38 ANO6 TCF7 IRF2BP2 RANBP6 HNF1B CFI PRKAG2 APOL3 KCNMA1 OLIG3 IL26 DCSTAMP RXRA GPM6A MBL2 FSHR RGS1 SOCS2 HMGA2 MLXIPL GLIS3 LEF1 VWA8 COG5 PLD4 CCDC86 EPB41L1 CHRM3 COL8A1 MTHFD1L TNFSF4 HTRA1 INS IL1RAP ZFAND6 CD40 BCL9 IGF2BP2 PPM1L HYKK IFIH1 ALOX5AP SLAMF1 KLF14 HHIPL1 PRB2 MYL2 TFRC ATF7IP GSDMB COL21A1 BIN1 PKN2 JCAD PDE4D KSR2 FRS2 THADA AGBL1 ZBTB10 HSD17B12 LTBP1 NECTIN2 PTPDC1 GRIK3 IL2 SOX17 IL17F BABAM1 NAALADL2 NPFFR1 RIMS1 GATA3 BCL2 ADGRL4 GCKR RUNX1 SCMH1 ALPK2 NUP205 LRATD2 SLC4A1AP ANKS1A CYLD APOC1 IFNLR1 NDUFAF6 AHI1 BDNF IKZF3 DYM FGF12 APOB IL23R PRPH WWOX ATG5 LIN28B CAPZB FOXP4 MCM3AP RPS6KB1 TNFRSF19 CYYR1 ADGRL1 TNFRSF13B UGT1A9 APOBEC4 MYB NCOA3 TFAP2B RAD51B LRMDA NFKBIE NKX2-1 DENND1A ALDH2 ECHDC3 VEZT PDS5B IL12B REL DCD CACNA1C SP8 RIT2 GRIN2A FBLN2 RAB32 ZFHX3 YWHAG VPS26A NOG GPSM1 SLC25A46 TRIP4 MATN2 CDHR3 GAS7 B3GLCT VRK2 CPT1B CRYL1 FLNB UCK2 PLEKHA7 DCP1B BATF GALC KCNH5 TPCN2 CLEC16A TRIM29 SV2C ADAMTS7 NABP1 BANK1 FXR1 PPP2R2B TSBP1 SCIMP FBXW11 IL33 FOXF1 ELOVL5 LPXN SMARCA2 SEMA3A HCN4 DAB2 GPC5 GRIK1 SCN7A TNFAIP2 SDC4 IL20RB KCNE2 SOX8 SH2B1 UBE2L3 HLA-DQB1 FOXP1 EXOC1 TRANK1 VTI1A CAMK4 ARID1B TRIM13 MCTP1 ADAD1 TSPAN9 STARD13 STX17 STXBP5 NEDD4 PXK GLB1 UBASH3A HS3ST1 IRF4 SDHAF4 MAF B3GNT2 CTBP2 RTKN2 ZNF367 CELF2 WNT4 GRM7 C1QBP BAK1 BARD1 DYNC2H1 RYR2 CARD11 BRD1 TET2 VIPR2 SMAD3 AFF1 LINGO1 ZBTB46 KCNQ1 NOAZFP PRC1 CALN1 HLA-A SLC8A1 LOXL1 CTSH ST3GAL3 COL25A1 PTPRU SDCCAG8 CD80 ANK3 PYGL PRDM16 SEZ6L2 CAMK1G EDNRA CETP DDA1 GHSR SCN1A TNFAIP3 MRAS PRKCH CCL21 KIAA0513 CLU MLN NFIA KCND3 ETV6 RBPJ IL22RA2 CD276 HLA-DOA TP53 SNTB1 TGFBR2 ZZZ3 CCR6 OCA2 EBF2 PCSK5 COLGALT2 ZNF774 HHIP FGD6 SH2B3 TNFSF14 ZNF804A PRPSAP2 DRAM1 SPEF2 CCNY TIMMDC1 RAD50 BACH2 MAST4 SP140 TNRC6B PTGER4 MAP3K1 ARHGAP44 ANP32A LBH CD226 ARID5B NFIX TMEM106B MACROD2 MRTFA PARVB SLC52A3 ELF1 PTHLH ADARB2 RBMS1 FADS1 PAX7 CPEB4 C3 CCNE1 WDFY4 DIS3L2 RGMA CDC123 ITGAM LINGO2 IL7R LRRC34 HLA-DQB2 RTEL1 IRF8 DAPK1 DEPDC5 HMG20A ZFP36L1 ABO KCNN3 ZEB2 CDK6 OSBP2 SLC14A1 PLXDC2 PRRX1 MAML3 WDR36 SPATS2L PGM1 CMIP GPSM3 TGFBR3 KDM4B PUS10 CTNNA3 SOX5 SLCO1B1 CHEK2 PNPLA3 EPHA4 DUSP23 BET1L SLC13A3 ITPA CR2 GSX1 MAMSTR DNER RFTN1 CDH5 LAMA1 GIPR TNFRSF6B LIMK2 INA PITX2 EXTL2 NRG1 SMIM20 HLA-DRB1 TAFA2 PHLDB1 ROPN1L
Column: pone.0132180.s007.xlsx-additional_file_5_gwas_protecti-Gene
Caption: protective allele (median OR = 0.54), 2040 could be genotyped from the gVCF file (**S2 Table**)  Genotypes of 2040 sites carrying a protective allele on the hg19 reference genome genotyped by WGS.(XLSX)  Click here for additional data file

Paper: PMC4492948
